Paper: PMC10034127 (part 15 of 19)
Gene lists read by software from the paper's tables and supplementary files (Rummagene). Names were converted to human gene symbols, whatever the organism studied; row order is not kept.

Column: mmc8.xlsx-Sheet1-Unnamed_34
Genes (797): A1CF, ABCB10, ABCB7, ABCC9, ABCF1, ABCG2, ABRAXAS1, ACAT1, ACER3, ACOT11, ADAMTS19, ADGRL2, ADGRL3, ADPGK, AFG1L, AGGF1, AGPAT4, AICDA, AKAP6, AKT3, ALDH5A1, ALKAL2, ALS2, ALX1, AMD1, AMER3, ANAPC1, ANGEL2, ANGPT2, ANGPTL3, ANKRD45, ANKRD6, ANTXR1, AP4E1, AP4S1, APOL6, AQR, ARHGAP36, ARHGEF26, ARHGEF33, ARID1B, ARL10, ARL11, ARL3, ARL5A, ARPIN, ART4, ASPHD2, ATF7IP, ATIC, ATP10B, ATP5MF-PTCD1, ATP8A2, B3GLCT, BACE2, BAK1, BCAS4, BCKDHB, BCL11A, BLCAP, BLOC1S3, BLOC1S4, BMERB1, BMP3, BMX, BZW1, C16orf54, C1orf116, C4orf17, C6orf120, CA10, CA5B, CA6, CABLES1, CACNA1B, CAMK4, CAND1, CARNMT1, CBX1, CCDC125, CCDC141, CCDC171, CCDC40, CCDC68, CCL28, CCR4, CCR7, CCSAP, CD180, CD302, CD69, CD84, CDC5L, CDH7, CDH8, CDNF, CDX4, CENPC, CENPK, CENPN, CEP41, CEP57L1, CEP76, CEP97, CERKL, CETN3, CFAP20DC, CHIC1, CHL1, CHRM2, CHST11, CHST7, CHSY3, CINP, CISD2, CLCC1, CLCN4, CLEC12B, CLNS1A, CLU, CMC1, CMIP, CMPK1, CNNM2, CNPY1, CNTNAP3, CNTRL, COA5, COBL, COL6A6, COX18, COX4I1, CP, CR1, CRB1, CREB1, CRIPT, CTTNBP2NL, CUL4A, CXADR, CYP26A1, CYP3A5, CYP8B1, CYTIP, DAP, DAPK1, DBX2, DCBLD1, DCLK1, DCUN1D5, DDHD1, DDN, DDX17, DDX19A, DMD, DNAAF2, DNAI4, DNAJC24, DNTTIP2, DOCK9, DONSON, DPH3, DPM1, DPP10, DPY19L3, DRAXIN, DTWD2, DUSP2, DZIP1, EBNA1BP2, EDARADD, EDNRB, EFCAB6, EIF2AK1, EIF2S1, EIF5A2, ELAVL2, ELK4, EMC2, ENPP5, ENTPD5, EPB41L4A, EPM2A, ERC2, ERGIC1, ESF1, ESRP2, ETV3, EXD2, FAM151B, FAM161A, FAM162B, FAM199X, FAM216B, FAM234B, FAM9C, FANCB, FANCF, FBXL14, FBXO21, FBXO33, FBXO48, FBXW8, FCAR, FCRL1, FEM1C, FER, FEZF2, FGD4, FGF12, FGF5, FGF7, FIGN, FILIP1, FKBP5, FLRT2, FLT3, FOXO1, FREM2, FRMPD4, FSD2, FSTL5, FUT9, FZD8, G6PC2, GABARAP, GABRA2, GABRE, GABRG1, GARNL3, GATAD2A, GBP1, GBP6, GCNT1, GCSAM, GEM, GEMIN8, GFRA1, GID8, GIPR, GK, GLI3, GLIS2, GLP2R, GLYATL3, GNB1, GNG2, GNPDA2, GOLGA1, GPR12, GPR158, GPR63, GPR82, GPRASP3, GPRIN3, GPSM2, GPX8, GRAMD2A, GRID1, GRSF1, GSPT1, GTF2A1, GTF2H2, GYPA, H2BC8, HACD1, HASPIN, HAUS2, HAUS3, HAUS6, HDX, HECTD2, HECW2, HHIP, HIKESHI, HIPK2, HMGB2, HMGXB4, HS2ST1, HS3ST3B1, HYCC1, HYCC2, HYKK, IAH1, IFTAP, IGF1, IHO1, IKZF1, IL13RA1, IL22RA2, IL36RN, IL6R, INO80D, INSIG2, INTS2, IPPK, IRF1, IRS4, IRX2, ISCA1, ISCA2, ITGB5, ITIH2, IYD, KALRN, KANK1, KANSL1, KBTBD7, KCNE3, KCNG3, KCNH1, KCNH5, KCNJ3, KCNMA1, KCTD10, KCTD12, KDM4D, KHDC4, KIAA0232, KIAA0408, KIAA0586, KIAA1210, KIAA1586, KLF2, KLF7, KLHL23, KLHL31, KLHL4, KLHL6, KMT2E, KPNA3, LACTB, LANCL3, LARP4, LAX1, LDB3, LEPR, LIN7A, LRCH3, LRMDA, LRRC25, LRRC28, LRRC32, LRRC40, LRRC7, LRRK1, LRRTM3, LSM1, LSM11, LSM8, LY75-CD302, LYVE1, LZIC, MACROD2, MACROH2A1, MAGI2, MAGI3, MAGT1, MANEA, MAP7D2, MAP9, MARCHF11, MATR3, MCC, MCF2L, MCMDC2, MEGF10, MEGF9, MEI4, MET, MFSD6, MIEF1, MIPOL1, MLIP, MLLT3, MLXIPL, MOB3B, MOCS2, MOCS3, MPPE1, MPRIP, MPV17L, MRM2, MRM3, MRPL30, MRS2, MSH6, MSRB2, MTF2, MTPN, MTRF1L, MUC15, MYT1L, NAA15, NAAA, NAALAD2, NDNF, NDUFB9, NDUFC2, NECAB1, NECAP2, NEK2, NEUROD4, NEXN, NFATC2, NFATC3, NFIB, NHLH1, NHLRC2, NKAIN3, NMUR2, NOS1, NPAP1, NPAS3, NPHP1, NPNT, NPR3, NPTX2, NR2C1, NRP1, NRXN3, NSD2, NSUN5, NTRK2, NUBPL, NUDT10, NUDT13, NUDT16, NUDT5, NUDT7, NUFIP2, NUP35, NUP37, NUS1, OGFOD1, OLFM2, OLFM3, OLR1, ONECUT3, OPA3, OPCML, OR2H1, OSMR, OTC, P2RY13, PABIR1, PAIP2B, PALM2AKAP2, PAPPA, PARP15, PARP9, PARVG, PAX7, PCDH17, PCDH7, PDCD2, PDCL, PDE5A, PDGFRA, PDLIM5, PELP1, PERP, PEX7, PFKM, PGAP1, PHACTR2, PHF12, PHF20L1, PIAS2, PIGK, PIK3C3, PIWIL3, PKD1L2, PLAG1, PLD5, PLEKHA8, PLEKHG2, PLG, PLGLB1, PLGLB2, PLPPR4, POLR1B, POU3F1, POU3F2, POU3F3, POU6F2, PPIP5K2, PPM1D, PPP1R3D, PPP2R3A, PPP2R5C, PPP6R3, PRDM16, PRDM5, PRKAR2A, PRKAR2B, PRKD3, PRKX, PROK2, PRPS2, PRRX1, PRSS12, PRUNE2, PRXL2A, PSD3, PSG9, PTBP2, PTCD1, PTCH1, PTER, PTGER2, PTGS2, PTK7, PTRH2, PUM2, PURB, PURG, PUS10, PXN, QTMAN, RAB11A, RAB11B, RAB13, RAB1A, RAB22A, RAB23, RAB27A, RAB4A, RAC1, RAD50, RAD51D, RAF1, RALB, RALBP1, RALGAPA2, RANBP2, RANBP3L, RANGRF, RAP1A, RAPGEF6, RASA4, RBL1, RBM23, RBM46, RBPJ, RBPMS, RDH10, REL, REPS2, RFTN2, RGP1, RIMBP2, RIMS2, RIPK4, RNASEH2B, RNASEL, RNF112, RNF170, RNF217, RNGTT, RNPEPL1, RORB, RPH3A, RPL23, RPS6KA4, RRP15, RSBN1, RSBN1L, RTN4RL1, RUBCN, SAMD12, SAP30L, SAXO6, SCAF11, SCN2A, SCN9A, SCRG1, SEC62, SEMA4D, SEPTIN2, SERPINB9, SERPING1, SESTD1, SETD1A, SF3B6, SFTPA2, SFXN1, SGCB, SGCD, SH3BGRL2, SH3BP5, SHANK2, SHH, SKAP2, SLC10A7, SLC16A6, SLC1A1, SLC25A16, SLC25A32, SLC25A4, SLC28A1, SLC2A4RG, SLC30A10, SLC30A4, SLC30A8, SLC33A1, SLC35A3, SLC35C1, SLC46A2, SLC5A12, SLC5A7, SLC6A4, SLC71A1, SLC9A2, SLCO1B3, SLF1, SLF2, SLFN13, SLX4IP, SMAD5, SMARCE1, SMIM12, SMIM15, SMLR1, SMNDC1, SMS, SNAP23, SNRPB2, SNTB2, SNX27, SNX6, SORCS2, SOWAHC, SPATA6, SPCS2, SPIC, SPPL2A, SPRY1, SPRY3, SRSF7, ST6GALNAC3, STC1, STEEP1, STIL, STX17, STXBP5, SUCNR1, SUMO1, SURF6, SUSD6, SV2B, SVIP, SYAP1, SYNPO2, SYT6, SYTL4, TAP2, TAS2R5, TCF7L1, TECPR2, TENT4A, TEP1, TESPA1, TFAM, TFEC, TFPI, TGIF2, THUMPD2, TIAM1, TIMM10B, TLL1, TLN2, TLR7, TLR8, TM9SF2, TMBIM4, TMCO5A, TMEM11, TMEM130, TMEM177, TMEM18, TMEM184C, TMEM200C, TMEM216, TMEM245, TMEM52B, TMEM67, TMEM87B, TMPRSS11A, TMPRSS4, TNFRSF9, TNFSF13B, TNMD, TNR, TOR1AIP1, TPBG, TRABD2B, TRIB2, TRIM13, TRIM58, TRPM3, TSHZ2, TTC14, TTLL5, TTR, TXNDC8, UAP1, UBC, UBE2V2, UBN2, UBTD2, UBXN2A, UBXN2B, UGT1A1, UGT1A10, UGT1A6, UGT2A1, UGT2B4, UNC45B, UNC5D, UNC80, UQCR11, USP13, USP38, UTP14C, UTP4, UVSSA, VCAM1, VIL1, VMP1, VPS36, VPS37B, VWA8, WASF3, WDHD1, WDPCP, WDR12, WDR20, WDR3, WDR31, WDR35, WDR37, WDR7, WDR97, WWTR1, ZBED3, ZBTB14, ZBTB34, ZBTB37, ZBTB7C, ZC3H12B, ZC3H13, ZFP1, ZFP69B, ZKSCAN3, ZKSCAN8, ZMAT5, ZNF141, ZNF226, ZNF253, ZNF257, ZNF260, ZNF283, ZNF304, ZNF320, ZNF324, ZNF345, ZNF35, ZNF365, ZNF384, ZNF397, ZNF430, ZNF432, ZNF490, ZNF497, ZNF507, ZNF546, ZNF548, ZNF559-ZNF177, ZNF562, ZNF587, ZNF599, ZNF607, ZNF619, ZNF626, ZNF670, ZNF677, ZNF688, ZNF701, ZNF713, ZNF716, ZNF74, ZNF772, ZNF843, ZNF85, ZNF875, ZNF99

Column: mmc8.xlsx-Sheet1-Unnamed_37
Genes (1434): AAGAB, ABCA1, ABCA5, ABCB1, ABCC5, ABI1, ACBD3, ACSL3, ACSM3, ACTRT3, ADAM10, ADAM17, ADAM20, ADAM22, ADAM9, ADCY7, ADGRA3, ADGRB3, AFF1, AHCTF1, AHCYL2, AIMP1, AIRIM, AK3, AKTIP, ALAS1, ALDH1A3, ALDH1L2, ALDH6A1, ALDH7A1, ALG13, ALKBH1, ALKBH8, AMACR, AMMECR1L, ANAPC16, ANGPTL1, ANKEF1, ANKIB1, ANKLE2, ANKRA2, ANKRD12, ANKRD40, ANKRD44, ANP32A, ANXA3, AOC2, AP1S2, AP1S3, AR, ARAF, ARF4, ARFGEF3, ARHGAP11A, ARHGAP12, ARHGAP19, ARHGAP24, ARHGAP32, ARHGAP42, ARIH1, ARL1, ARL13B, ARL6IP5, ARL8B, ARMCX3, ARPC5, ARRDC3, ARSB, ARSJ, ASAP2, ASCC3, ASH1L, ASPH, ASXL3, ATF1, ATF2, ATOSA, ATP10D, ATP2A1, ATP2B1, ATP5F1E, ATP6AP2, ATP6V0E1, ATP6V1D, ATP7A, ATXN2, ATXN2L, AUH, AVL9, AZI2, AZIN1, B3GALNT1, B3GNT2, B4GALT4, BARD1, BBS5, BBX, BCHE, BCL2L13, BCL2L2, BDH2, BEND6, BET1, BICC1, BICD1, BLTP1, BLZF1, BMI1, BMP5, BNC1, BNIP3, BOC, BOD1L1, BRAF, BRAP, BRCC3, BRD1, BRI3, BRPF3, BRWD1, BTBD10, BTF3L4, BTN3A2, BUB1, C12orf76, C15orf61, C1orf216, C1orf52, C2CD2L, C2CD5, C3orf62, C4orf54, C5orf22, C5orf63, C8orf88, C9orf72, CALCRL, CAMK2D, CAMLG, CAMSAP2, CAPRIN2, CARD8, CASP6, CASP7, CASP8, CAST, CAV2, CBLL1, CBR4, CBX3, CCDC112, CCDC138, CCDC32, CCDC34, CCDC82, CCDC88A, CCDC91, CCN2, CCNA2, CCNB1IP1, CCNC, CCND1, CCND2, CCND3, CCNDBP1, CCNG1, CCNH, CCNI, CCNL1, CCNYL1, CCPG1, CCR2, CCSER1, CD44, CDC14A, CDC40, CDC42, CDC42BPG, CDC42SE2, CDCA3, CDK15, CDK20, CDK5R1, CDKN2B, CDYL, CEBPD, CEBPZ, CEBPZOS, CENPI, CENPU, CEP120, CEP128, CEP162, CEP170, CEP290, CEP350, CEP57, CEP63, CEP68, CEP78, CEPT1, CERK, CERT1, CETN2, CFAP69, CFAP97, CGGBP1, CGRRF1, CHIC2, CHMP1B, CHMP2B, CHMP4B, CHMP4C, CHMP7, CHRAC1, CHRNA5, CHST15, CHST2, CHUK, CIT, CKAP2, CLASP2, CLCN2, CLCN3, CLDN1, CLDN11, CLDND1, CLEC2D, CLGN, CLIC4, CLIP1, CLK2, CLK4, CNIH1, CNN3, CNRIP1, COG3, COG6, COL12A1, COL6A2, COL9A1, COMMD10, COPB1, COPS8, COX7A2L, CPEB2, CPLANE1, CPPED1, CPQ, CPSF2, CREBZF, CRISPLD1, CRTC3, CRYZ, CSNK1A1, CTDSPL2, CTNNAL1, CTNNB1, CTR9, CUL2, CUL5, CWC22, CXXC4, CYB5A, CYCS, CYP4V2, DAP3, DARS1, DBP, DCAF13, DDX59, DEGS1, DENND1B, DENND2C, DENND5B, DEPDC1B, DEPTOR, DGKE, DHCR7, DHFR, DHFR2, DHX40, DIAPH1, DIDO1, DIP2B, DIPK1A, DIXDC1, DLAT, DLL1, DMGDH, DNAH14, DNAJA1, DNAJA3, DNAJB1, DNAJB6, DNAJC13, DNAJC25, DNAJC27, DNAJC9, DNMBP, DOCK8, DPF2, DPH1, DPH7, DPP9, DPY19L2, DRAM1, DRAM2, DSC2, DSE, DTNA, DUSP11, DUSP12, DUSP4, DUSP6, DVL2, DYNC1I2, DYRK2, EAF1, ECPAS, EDIL3, EDN2, EDNRA, EEA1, EED, EEF1E1, EFCAB11, EFCAB13, EFCAB14, EFNA4, EFNB1, EFR3B, EGR1, EGR3, EHF, EID1, EID3, EIF1AX, EIF2A, EIF3A, EIF4E2, ELK3, ELP5, EML4, EMP2, ENOPH1, ENY2, EPAS1, EPC2, EPHA3, EPHA5, EPHA7, EPS15, ERLEC1, ERP44, ERVMER34-1, ESR1, ETNK1, EVA1A, EWSR1, EXO1, EXO5, EXOC6, F3, FAABTP, FAAP24, FAM107B, FAM117B, FAM120C, FAM135A, FAM13B, FAM162A, FAM169A, FAM174A, FAM184A, FAM76B, FAM91A1, FAN1, FANCM, FAS, FBN2, FBRSL1, FBXO17, FBXO30, FBXO38, FBXO46, FBXO8, FBXW11, FCHO2, FCHSD2, FEN1, FEZ2, FGFR1OP2, FGFR4, FHIP1A, FHL2, FICD, FIGNL1, FKBP7, FMNL2, FMR1, FNBP4, FNDC10, FOXJ2, FOXN2, FOXP2, FOXQ1, FRA10AC1, FRAT2, FRS2, FSIP1, FTL, FTSJ3, FUBP1, FYN, FZD1, G2E3, GABPB1, GABRA3, GADD45G, GALK2, GALNS, GALNT11, GALNT3, GAPVD1, GASK1A, GCC2, GDAP2, GEN1, GHITM, GHR, GINM1, GINS3, GINS4, GJB6, GLS, GLT8D2, GLTP, GMPS, GNA13, GNAI1, GNB1L, GNG12, GNPTAB, GOLGA5, GOLGA8B, GOLM2, GOLPH3, GOLT1B, GOPC, GORAB, GPBP1L1, GPCPD1, GPR135, GPR160, GPRASP2, GPRC5B, GPT2, GRAMD1A, GREB1, GREB1L, GRK2, GRM1, GSR, GSTO1, GSTO2, GTF2E2, GTF2H3, GTF2H5, GTPBP10, GUF1, H1-0, H1-2, H2AC25, H2AZ2, H2BC5, H3-3A, HADH, HAUS5, HAUS8, HDAC8, HDAC9, HDDC2, HECA, HECTD3, HELLS, HERPUD1, HEY2, HHEX, HIBCH, HLA-DMA, HLTF, HMGA2, HMGB1, HMGN3, HMGN4, HMGN5, HNF4G, HNRNPA2B1, HNRNPR, HOXA10, HOXA5, HOXD8, HSDL1, HSPA13, HSPA8, HSPA9, HSPE1, IBTK, ICAM5, ICE1, ICMT, ID2, IDH2, IDI1, IER5L, IFIT5, IFRD1, IFT172, IFT25, IFT46, IFT70A, IFT70B, IGF2BP3, IGFBP3, IGSF10, IGSF8, IKZF2, IL17RD, IL1RAP, IL6ST, IMP3, IMPA1, INIP, IP6K1, IP6K2, IPO7, IPO8, IRAK4, IRS1, ITCH, ITGA4, ITGAV, ITGB3BP, ITPRID2, IVNS1ABP, JAG2, JAK1, JAK2, JARID2, JMY, JPH1, KANSL1L, KAT6A, KATNB1, KBTBD3, KCNJ1, KCNJ16, KCNJ2, KCNK2, KCNMB2, KCNQ5, KCNT2, KCTD1, KCTD18, KCTD6, KDM4A, KDM4C, KDM6A, KDM6B, KHSRP, KIAA1671, KICS2, KIF11, KIF13A, KIF14, KIF5B, KIF5C, KIFBP, KLF5, KLHL11, KLHL2, KLHL36, KLHL8, KMT2D, KMT5A, KPNA5, KRCC1, KRT18, KRT5, KTN1, KYAT3, LAMC1, LAMP2, LARP1B, LARS1, LBR, LCA5, LCMT2, LCORL, LGR5, LHFPL6, LIMCH1, LIMS1, LIN54, LMAN1, LMBRD2, LMO4, LMO7, LMTK2, LNX2, LRATD2, LRCH2, LRP12, LRP1B, LRP5, LRPPRC, LRRC1, LRRC58, LRRC8C, LRRFIP1, LRRIQ3, LRRTM4, LSM3, LSM6, LTAP1, LTBP1, LTN1, LUC7L, LXN, LYSMD3, MACF1, MAD2L1, MAFF, MAGI1, MAN2A1, MAOA, MAP1A, MAP2, MAP3K15, MAP3K20, MAP4K3, MAPK14, MAPK8, MAPK9, MARCHF1, MARCHF2, MARCKSL1, MAST3, MAT2A, MAX, MB21D2, MBIP, MBNL2, MBNL3, MBP, MCMBP, MCTP2, MDFIC, MDGA2, ME1, MED14, MED23, MED6, MED8, MEF2A, MEIOC, MELTF, METTL15, METTL21A, METTL6, MIA2, MIA3, MIB2, MICAL2, MICU3, MIER3, MINDY3, MIOS, MKRN2, MKX, MLLT10, MME, MMS22L, MNAT1, MORF4L1, MOSPD1, MPHOSPH8, MPP7, MPPED2, MPZL2, MRE11, MRI1, MRPL10, MRPL18, MRPL35, MRPS23, MRPS30, MSH2, MSL2, MSRB1, MTBP, MTERF2, MTFR1, MTIF2, MTMR10, MTMR4, MTX2, MYB, MYEF2, MYH10, MYL12A, MYNN, MYO16, MYO1B, MYO1E, MYSM1, N4BP2, N4BP2L2, NAA30, NAA35, NAALADL2, NADK2, NAF1, NAPEPLD, NAPG, NBN, NCAPD3, NCAPH, NCEH1, NCK2, NCOA1, NCOA2, NCOA7, NCOR1, NDFIP2, NECTIN3, NEDD4, NEIL3, NEK7, NEU3, NEURL1B, NEXMIF, NFAT5, NFE2L1, NFE2L2, NFIL3, NGLY1, NID1, NID2, NIPSNAP2, NIT1, NMD3, NOL11, NOL4, NOTCH2, NOTCH3, NOTUM, NOVA1, NPC1, NPTN, NR1D2, NR3C2, NR4A2, NRARP, NRIP1, NSMCE2, NT5C2, NT5C3A, NTNG1, NUB1, NUP214, NUP58, NUP88, NXT2, ODF2L, OGFRL1, OPRK1, ORC6, ORMDL1, OS9, OSBPL1A, OTUD1, OTUD3, OTULINL, OXA1L, OXR1, OXTR, PABIR2, PABPC4L, PACRGL, PAICS, PAPOLA, PARD3, PARP11, PARPBP, PASK, PBX1, PCDH15, PCDH18, PCDHB12, PCDHB2, PCDHB5, PCF11, PCM1, PCMTD1, PCSK5, PCYOX1, PDCD4, PDCD6IP, PDE4DIP, PDE7B, PDE8A, PDE9A, PDGFC, PDIK1L, PDK1, PDLIM3, PDP2, PDXDC1, PDZD8, PDZRN3, PEAK1, PEBP1, PELO, PER3, PEX13, PFDN4, PFKFB2, PGBD2, PGGT1B, PHC1, PHF2, PHF3, PHF8, PHKA1, PHLDA1, PHTF2, PI4K2B, PIGN, PIKFYVE, PINK1, PIP5K1C, PITPNB, PKHD1L1, PKN2, PKN3, PLAA, PLAGL1, PLBD2, PLCB1, PLCB4, PLCH1, PLCL1, PLD6, PLEKHF2, PLEKHG4, PLEKHH1, PLEKHJ1, PLPP3, PLS1, PLXND1, PNN, PNPLA3, POC1B, POFUT4, POGZ, POLA1, POLR1D, POLR2K, POLR3G, POPDC3, POU5F1B, PPARG, PPARGC1A, PPCS, PPFIA1, PPIC, PPIL1, PPL, PPP1R13L, PPP1R15A, PPP2R5E, PPP3CC, PPP4R4, PPRC1, PRDM2, PRKAA1, PRKG2, PRKRA, PROSER1, PRP4K, PRPF18, PRPF39, PRPF40B, PRPSAP2, PRRG4, PRTFDC1, PSAT1, PSIP1, PSMB1, PSMC2, PSMD12, PSMG2, PSPC1, PSPH, PTAR1, PTGER3, PTGFR, PTK2, PTPDC1, PTPN2, PTPN9, PTPRG, PTPRK, PTS, PURA, PWWP3B, PYCR1, PYROXD1, QRSL1, RAB2B, RAB33B, RAB3GAP2, RAB6A, RAB8B, RAB9A, RABEPK, RACK1, RAD23B, RAD51AP1, RADX, RALGPS2, RAP2C, RAPGEF4, RAPH1, RASA1, RASSF3, RASSF9, RAVER2, RB1CC1, RBBP6, RBBP8, RBBP9, RBL2, RBM12B, RBM17, RBM3, RBM41, RBM48, RBM5, RBMX, RBP2, RC3H2, RCAN3, RCBTB1, RCN1, RERE, REV1, RFC3, RFFL, RFK, RGMB, RGPD5, RHBDD1, RHOA, RHPN2, RIMKLB, RIMOC1, RIMS4, RINT1, RIOK2, RMDN2, RMI1, RNF126, RNF144B, RNF146, RNF152, RNF169, RNF180, RNF214, RNF220, RNH1, ROCK1, ROMO1, ROR1, RPA1, RPE, RPGRIP1L, RPL13, RPL13A, RPL5, RPL7L1, RPRD1A, RPS11, RPS20, RPS6, RRM2, RSRC2, RTF1, RTKN2, RTL8B, RUFY2, RUFY3, RUNDC3B, RUVBL1, RYBP, SAMD15, SAMD8, SAP30, SASH1, SBDS, SCAPER, SCARA3, SCLY, SCML1, SCML2, SCYL2, SDAD1, SDC1, SDE2, SDHAF4, SDHB, SEC23A, SEC23B, SEC24A, SEC63, SEM1, SEMA3D, SEMA6D, SENP7, SEPHS2, SERINC1, SERINC3, SERP1, SERPINB5, SETD1B, SETX, SF3B1, SF3B5, SFPQ, SGCE, SGO2, SGPP1, SGTB, SH3GL3, SH3RF1, SH3YL1, SHISA3, SHLD3, SHROOM2, SIAH1, SIKE1, SIPA1L2, SIVA1, SIX4, SKA2, SKI, SKP1, SLC14A2, SLC16A10, SLC16A13, SLC17A5, SLC22A15, SLC25A13, SLC25A27, SLC25A36, SLC26A7, SLC2A1, SLC2A12, SLC2A8, SLC30A1, SLC30A5, SLC35F2, SLC35F5, SLC43A1, SLC49A4, SLC4A4, SLC6A12, SLC71A2, SLC7A6, SLK, SLMAP, SMAD2, SMC3, SMC6, SMIM13, SMIM30, SMIM8, SMURF1, SMYD4, SNAPC5, SNRPB, SNRPF, SNTB1, SNX13, SNX18, SNX3, SNX31, SNX9, SOAT1, SOCS2, SOD1, SON, SOWAHB, SOX4, SPAG1, SPART, SPIN1, SPIN4, SPIRE2, SPOPL, SPRY2, SPRYD7, SPX, SREK1IP1, SRGAP1, SRP14, SRP19, SRPK2, SRSF10, SRSF12, SRSF5, SS18L1, SSH2, ST6GAL1, ST8SIA4, STAG1, STAG2, STARD13, STARD4, STEAP1B, STIM2, STK17B, STK26, STK38L, STK39, STN1, STOX1, STRAP, STRBP, STRIP2, STT3A, STT3B, STX11, STX16, STX5, STXBP4, STYK1, SUB1, SUCO, SULT1E1, SUMO2, SUN1, SUOX, SUPT20H, SUZ12, SVIL, TAB2, TACO1, TAF13, TAF2, TANGO6, TAOK2, TARDBP, TASP1, TBC1D12, TBC1D15, TBC1D23, TBC1D30, TBCEL, TC2N, TCEA1, TCERG1, TCF20, TCF24, TCF7, TCIM, TCP11L2, TDG, TDRD6, TEAD2, TENM1, TERF1, TES, TESK2, TFDP1, TGDS, TGFA, TGFB2, THAP1, THAP12, THAP3, THAP5, THAP6, THAP9, THOC1, THRB, TIAL1, TIGAR, TIMCC, TJP1, TLCD5, TM2D2, TM7SF3, TM9SF3, TMEM161B, TMEM170A, TMEM182, TMEM192, TMEM263, TMEM267, TMEM41B, TMEM45B, TMEM47, TMEM68, TMEM87A, TMF1, TMOD1, TMPO, TMX4, TNFAIP8, TNFRSF10D, TNFRSF11B, TNFRSF19, TNFRSF21, TNFSF9, TNKS, TNRC6A, TNRC6C, TOGARAM1, TOM1L1, TOMM40, TOP2A, TOX2, TP53INP1, TPGS2, TPMT, TPRG1, TRAF5, TRAK2, TRAPPC8, TRERF1, TRIM23, TRIM32, TRIM37, TRIO, TRIQK, TRMT10B, TRMT11, TRMT1L, TRPA1, TRPC1, TRPM7, TSEN15, TSEN34, TSLIG1, TSLIG3A, TSPAN13, TSPAN6, TSPO, TSPYL4, TTC17, TTC5, TTI1, TTLL7, TUB, TUBE1, TULP4, TVP23B, TVP23C, TWSG1, TXNDC16, TYW5, UBA5, UBA6, UBALD2, UBAP2L, UBB, UBE2E2, UBE2J1, UBL3, UBLCP1, UBQLN2, UBR5, UCP3, UGDH, UGGT2, UIMC1, UNC79, USP15, USP16, USP24, USP28, USP32, USP36, USP4, USP40, USP53, USP7, USP8, UTP15, UTRN, VAMP4, VAPA, VASN, VAV1, VCAN, VCL, VIPAS39, VIRMA, VMA21, VN1R1, VPS50, VPS54, VPS8, WARS2, WASHC4, WASL, WDFY1, WDR19, WDR26, WDR33, WDR43, WHAMM, WIPF1, WNT11, WSB2, WT1, WWC2, WWC3, XIAP, XYLB, YES1, YRDC, YWHAE, YWHAH, YWHAQ, ZBED6, ZBTB1, ZBTB11, ZBTB35, ZBTB41, ZBTB42, ZBTB44, ZBTB8A, ZC2HC1A, ZC3H14, ZC3HAV1L, ZCCHC8, ZCCHC9, ZFC3H1, ZFP36L2, ZFP90, ZFYVE16, ZHX2, ZIC2, ZKSCAN2, ZMAT1, ZMYM1, ZMYM5, ZMYM6, ZMYND11, ZNF12, ZNF133, ZNF140, ZNF181, ZNF184, ZNF202, ZNF207, ZNF22, ZNF222, ZNF24, ZNF248, ZNF25, ZNF251, ZNF267, ZNF292, ZNF300, ZNF302, ZNF329, ZNF354B, ZNF395, ZNF407, ZNF419, ZNF44, ZNF449, ZNF451, ZNF491, ZNF512, ZNF518B, ZNF519, ZNF558, ZNF567, ZNF568, ZNF569, ZNF583, ZNF605, ZNF606, ZNF608, ZNF614, ZNF624, ZNF639, ZNF644, ZNF667, ZNF680, ZNF682, ZNF699, ZNF706, ZNF711, ZNF726, ZNF730, ZNF770, ZNF776, ZNF777, ZNF791, ZNF800, ZNF829, ZNF84, ZNF850, ZNF852, ZNF891, ZNF92, ZNRF2, ZRANB1, ZRANB3, ZSCAN29, ZSCAN30, ZSCAN9, ZSWIM6, ZSWIM8, ZXDB, ZXDC, ZYG11B

Column: mmc8.xlsx-Sheet1-Unnamed_38
Genes (1434): AAGAB, ABCA1, ABCA5, ABCB1, ABCC5, ABI1, ACBD3, ACSL3, ACSM3, ACTRT3, ADAM10, ADAM17, ADAM20, ADAM22, ADAM9, ADCY7, ADGRA3, ADGRB3, AFF1, AHCTF1, AHCYL2, AIMP1, AIRIM, AK3, AKTIP, ALAS1, ALDH1A3, ALDH1L2, ALDH6A1, ALDH7A1, ALG13, ALKBH1, ALKBH8, AMACR, AMMECR1L, ANAPC16, ANGPTL1, ANKEF1, ANKIB1, ANKLE2, ANKRA2, ANKRD12, ANKRD40, ANKRD44, ANP32A, ANXA3, AOC2, AP1S2, AP1S3, AR, ARAF, ARF4, ARFGEF3, ARHGAP11A, ARHGAP12, ARHGAP19, ARHGAP24, ARHGAP32, ARHGAP42, ARIH1, ARL1, ARL13B, ARL6IP5, ARL8B, ARMCX3, ARPC5, ARRDC3, ARSB, ARSJ, ASAP2, ASCC3, ASH1L, ASPH, ASXL3, ATF1, ATF2, ATOSA, ATP10D, ATP2A1, ATP2B1, ATP5F1E, ATP6AP2, ATP6V0E1, ATP6V1D, ATP7A, ATXN2, ATXN2L, AUH, AVL9, AZI2, AZIN1, B3GALNT1, B3GNT2, B4GALT4, BARD1, BBS5, BBX, BCHE, BCL2L13, BCL2L2, BDH2, BEND6, BET1, BICC1, BICD1, BLTP1, BLZF1, BMI1, BMP5, BNC1, BNIP3, BOC, BOD1L1, BRAF, BRAP, BRCC3, BRD1, BRI3, BRPF3, BRWD1, BTBD10, BTF3L4, BTN3A2, BUB1, C12orf76, C15orf61, C1orf216, C1orf52, C2CD2L, C2CD5, C3orf62, C4orf54, C5orf22, C5orf63, C8orf88, C9orf72, CALCRL, CAMK2D, CAMLG, CAMSAP2, CAPRIN2, CARD8, CASP6, CASP7, CASP8, CAST, CAV2, CBLL1, CBR4, CBX3, CCDC112, CCDC138, CCDC32, CCDC34, CCDC82, CCDC88A, CCDC91, CCN2, CCNA2, CCNB1IP1, CCNC, CCND1, CCND2, CCND3, CCNDBP1, CCNG1, CCNH, CCNI, CCNL1, CCNYL1, CCPG1, CCR2, CCSER1, CD44, CDC14A, CDC40, CDC42, CDC42BPG, CDC42SE2, CDCA3, CDK15, CDK20, CDK5R1, CDKN2B, CDYL, CEBPD, CEBPZ, CEBPZOS, CENPI, CENPU, CEP120, CEP128, CEP162, CEP170, CEP290, CEP350, CEP57, CEP63, CEP68, CEP78, CEPT1, CERK, CERT1, CETN2, CFAP69, CFAP97, CGGBP1, CGRRF1, CHIC2, CHMP1B, CHMP2B, CHMP4B, CHMP4C, CHMP7, CHRAC1, CHRNA5, CHST15, CHST2, CHUK, CIT, CKAP2, CLASP2, CLCN2, CLCN3, CLDN1, CLDN11, CLDND1, CLEC2D, CLGN, CLIC4, CLIP1, CLK2, CLK4, CNIH1, CNN3, CNRIP1, COG3, COG6, COL12A1, COL6A2, COL9A1, COMMD10, COPB1, COPS8, COX7A2L, CPEB2, CPLANE1, CPPED1, CPQ, CPSF2, CREBZF, CRISPLD1, CRTC3, CRYZ, CSNK1A1, CTDSPL2, CTNNAL1, CTNNB1, CTR9, CUL2, CUL5, CWC22, CXXC4, CYB5A, CYCS, CYP4V2, DAP3, DARS1, DBP, DCAF13, DDX59, DEGS1, DENND1B, DENND2C, DENND5B, DEPDC1B, DEPTOR, DGKE, DHCR7, DHFR, DHFR2, DHX40, DIAPH1, DIDO1, DIP2B, DIPK1A, DIXDC1, DLAT, DLL1, DMGDH, DNAH14, DNAJA1, DNAJA3, DNAJB1, DNAJB6, DNAJC13, DNAJC25, DNAJC27, DNAJC9, DNMBP, DOCK8, DPF2, DPH1, DPH7, DPP9, DPY19L2, DRAM1, DRAM2, DSC2, DSE, DTNA, DUSP11, DUSP12, DUSP4, DUSP6, DVL2, DYNC1I2, DYRK2, EAF1, ECPAS, EDIL3, EDN2, EDNRA, EEA1, EED, EEF1E1, EFCAB11, EFCAB13, EFCAB14, EFNA4, EFNB1, EFR3B, EGR1, EGR3, EHF, EID1, EID3, EIF1AX, EIF2A, EIF3A, EIF4E2, ELK3, ELP5, EML4, EMP2, ENOPH1, ENY2, EPAS1, EPC2, EPHA3, EPHA5, EPHA7, EPS15, ERLEC1, ERP44, ERVMER34-1, ESR1, ETNK1, EVA1A, EWSR1, EXO1, EXO5, EXOC6, F3, FAABTP, FAAP24, FAM107B, FAM117B, FAM120C, FAM135A, FAM13B, FAM162A, FAM169A, FAM174A, FAM184A, FAM76B, FAM91A1, FAN1, FANCM, FAS, FBN2, FBRSL1, FBXO17, FBXO30, FBXO38, FBXO46, FBXO8, FBXW11, FCHO2, FCHSD2, FEN1, FEZ2, FGFR1OP2, FGFR4, FHIP1A, FHL2, FICD, FIGNL1, FKBP7, FMNL2, FMR1, FNBP4, FNDC10, FOXJ2, FOXN2, FOXP2, FOXQ1, FRA10AC1, FRAT2, FRS2, FSIP1, FTL, FTSJ3, FUBP1, FYN, FZD1, G2E3, GABPB1, GABRA3, GADD45G, GALK2, GALNS, GALNT11, GALNT3, GAPVD1, GASK1A, GCC2, GDAP2, GEN1, GHITM, GHR, GINM1, GINS3, GINS4, GJB6, GLS, GLT8D2, GLTP, GMPS, GNA13, GNAI1, GNB1L, GNG12, GNPTAB, GOLGA5, GOLGA8B, GOLM2, GOLPH3, GOLT1B, GOPC, GORAB, GPBP1L1, GPCPD1, GPR135, GPR160, GPRASP2, GPRC5B, GPT2, GRAMD1A, GREB1, GREB1L, GRK2, GRM1, GSR, GSTO1, GSTO2, GTF2E2, GTF2H3, GTF2H5, GTPBP10, GUF1, H1-0, H1-2, H2AC25, H2AZ2, H2BC5, H3-3A, HADH, HAUS5, HAUS8, HDAC8, HDAC9, HDDC2, HECA, HECTD3, HELLS, HERPUD1, HEY2, HHEX, HIBCH, HLA-DMA, HLTF, HMGA2, HMGB1, HMGN3, HMGN4, HMGN5, HNF4G, HNRNPA2B1, HNRNPR, HOXA10, HOXA5, HOXD8, HSDL1, HSPA13, HSPA8, HSPA9, HSPE1, IBTK, ICAM5, ICE1, ICMT, ID2, IDH2, IDI1, IER5L, IFIT5, IFRD1, IFT172, IFT25, IFT46, IFT70A, IGF2BP3, IGFBP3, IGSF10, IGSF8, IKZF2, IL17RD, IL1RAP, IL6ST, IMP3, IMPA1, INIP, IP6K1, IP6K2, IPO7, IPO8, IRAK4, IRS1, ITCH, ITGA4, ITGAV, ITGB3BP, ITPRID2, IVNS1ABP, JAG2, JAK1, JAK2, JARID2, JMY, JPH1, KANSL1L, KAT6A, KATNB1, KBTBD3, KCNJ1, KCNJ16, KCNJ2, KCNK2, KCNMB2, KCNQ5, KCNT2, KCTD1, KCTD18, KCTD6, KDM4A, KDM4C, KDM6A, KDM6B, KHSRP, KIAA1671, KICS2, KIF11, KIF13A, KIF14, KIF5B, KIF5C, KIFBP, KLF5, KLHL11, KLHL2, KLHL36, KLHL8, KMT2D, KMT5A, KPNA5, KRCC1, KRT18, KRT5, KTN1, KYAT3, LAMC1, LAMP2, LARP1B, LARS1, LBR, LCA5, LCMT2, LCORL, LGR5, LHFPL6, LIMCH1, LIMS1, LIN54, LMAN1, LMBRD2, LMO4, LMO7, LMTK2, LNX2, LRATD2, LRCH2, LRP12, LRP1B, LRP5, LRPPRC, LRRC1, LRRC58, LRRC8C, LRRFIP1, LRRIQ3, LRRTM4, LSM3, LSM6, LTAP1, LTBP1, LTN1, LUC7L, LXN, LYSMD3, MACF1, MAD2L1, MAFF, MAGI1, MAN2A1, MAOA, MAP1A, MAP2, MAP3K15, MAP3K20, MAP4K3, MAPK14, MAPK8, MAPK9, MARCHF1, MARCHF2, MARCKSL1, MAST3, MAT2A, MAX, MB21D2, MBIP, MBNL2, MBNL3, MBP, MCMBP, MCTP2, MDFIC, MDGA2, ME1, MED14, MED23, MED6, MED8, MEF2A, MEIOC, MELTF, METTL15, METTL21A, METTL6, MIA2, MIA3, MIB2, MICAL2, MICU3, MIER3, MINDY3, MIOS, MKRN2, MKX, MLLT10, MME, MMS22L, MNAT1, MORF4L1, MOSPD1, MPHOSPH8, MPP7, MPPED2, MPZL2, MRE11, MRI1, MRPL10, MRPL18, MRPL35, MRPS23, MRPS30, MSH2, MSL2, MSRB1, MTBP, MTERF2, MTFR1, MTIF2, MTMR10, MTMR4, MTX2, MYB, MYEF2, MYH10, MYL12A, MYNN, MYO16, MYO1B, MYO1E, MYSM1, N4BP2, N4BP2L2, NAA30, NAA35, NAALADL2, NADK2, NAF1, NAPEPLD, NAPG, NBN, NCAPD3, NCAPH, NCEH1, NCK2, NCOA1, NCOA2, NCOA7, NCOR1, NDFIP2, NECTIN3, NEDD4, NEIL3, NEK7, NEU3, NEURL1B, NEXMIF, NFAT5, NFE2L1, NFE2L2, NFIL3, NGLY1, NID1, NID2, NIPSNAP2, NIT1, NMD3, NOL11, NOL4, NOTCH2, NOTCH3, NOTUM, NOVA1, NPC1, NPTN, NR1D2, NR3C2, NR4A2, NRARP, NRIP1, NSMCE2, NT5C2, NT5C3A, NTNG1, NUB1, NUP214, NUP58, NUP88, NXT2, ODF2L, OGFRL1, OPRK1, ORC6, ORMDL1, OS9, OSBPL1A, OTUD1, OTUD3, OTULINL, OXA1L, OXR1, OXTR, PABIR2, PABPC4L, PACRGL, PAICS, PAPOLA, PARD3, PARP11, PARPBP, PASK, PBX1, PCDH15, PCDH18, PCDHB12, PCDHB2, PCDHB5, PCF11, PCM1, PCMTD1, PCSK5, PCYOX1, PDCD4, PDCD6IP, PDE4DIP, PDE7B, PDE8A, PDE9A, PDGFC, PDIK1L, PDK1, PDLIM3, PDP2, PDXDC1, PDZD8, PDZRN3, PEAK1, PEBP1, PELO, PER3, PEX13, PFDN4, PFKFB2, PGBD2, PGGT1B, PHC1, PHF2, PHF3, PHF8, PHKA1, PHLDA1, PHTF2, PI4K2B, PIGN, PIKFYVE, PINK1, PIP5K1C, PITPNB, PKHD1L1, PKN2, PKN3, PLAA, PLAGL1, PLBD2, PLCB1, PLCB4, PLCH1, PLCL1, PLD6, PLEKHF2, PLEKHG4, PLEKHH1, PLEKHJ1, PLPP3, PLS1, PLXND1, PNN, PNPLA3, POC1B, POFUT4, POGZ, POLA1, POLR1D, POLR2K, POLR3G, POPDC3, POU5F1B, PPARG, PPARGC1A, PPCS, PPFIA1, PPIC, PPIL1, PPL, PPP1R13L, PPP1R15A, PPP2R5E, PPP3CC, PPP4R4, PPRC1, PRDM2, PRKAA1, PRKG2, PRKRA, PROSER1, PRP4K, PRPF18, PRPF39, PRPF40B, PRPSAP2, PRRG4, PRTFDC1, PSAT1, PSIP1, PSMB1, PSMC2, PSMD12, PSMG2, PSPC1, PSPH, PTAR1, PTGER3, PTGFR, PTK2, PTPDC1, PTPN2, PTPN9, PTPRG, PTPRK, PTS, PURA, PWWP3B, PYCR1, PYROXD1, QRSL1, RAB2B, RAB33B, RAB3GAP2, RAB6A, RAB8B, RAB9A, RABEPK, RACK1, RAD23B, RAD51AP1, RADX, RALGPS2, RAP2C, RAPGEF4, RAPH1, RASA1, RASSF3, RASSF9, RAVER2, RB1CC1, RBBP6, RBBP8, RBBP9, RBL2, RBM12B, RBM17, RBM3, RBM41, RBM48, RBM5, RBMX, RBP2, RC3H2, RCAN3, RCBTB1, RCN1, RERE, REV1, RFC3, RFFL, RFK, RGMB, RGPD5, RHBDD1, RHOA, RHPN2, RIMKLB, RIMOC1, RIMS4, RINT1, RIOK2, RMDN2, RMI1, RNF126, RNF144B, RNF146, RNF152, RNF169, RNF180, RNF214, RNF220, RNH1, ROCK1, ROMO1, ROR1, RPA1, RPE, RPGRIP1L, RPL13, RPL13A, RPL5, RPL7L1, RPRD1A, RPS11, RPS20, RPS6, RRM2, RSRC2, RTF1, RTKN2, RTL8B, RUFY2, RUFY3, RUNDC3B, RUVBL1, RYBP, SAMD15, SAMD8, SAP30, SASH1, SBDS, SCAPER, SCARA3, SCLY, SCML1, SCML2, SCYL2, SDAD1, SDC1, SDE2, SDHAF4, SDHB, SEC23A, SEC23B, SEC24A, SEC63, SEM1, SEMA3D, SEMA6D, SENP7, SEPHS2, SERINC1, SERINC3, SERP1, SERPINB5, SETD1B, SETX, SF3B1, SF3B5, SFPQ, SGCE, SGO2, SGPP1, SGTB, SH3GL3, SH3RF1, SH3YL1, SHISA3, SHLD3, SHROOM2, SIAH1, SIKE1, SIPA1L2, SIVA1, SIX4, SKA2, SKI, SKP1, SLC14A2, SLC16A10, SLC16A13, SLC17A5, SLC22A15, SLC25A13, SLC25A27, SLC25A36, SLC26A7, SLC2A1, SLC2A12, SLC2A8, SLC30A1, SLC30A5, SLC35F2, SLC35F5, SLC43A1, SLC49A4, SLC4A4, SLC6A12, SLC71A2, SLC7A6, SLK, SLMAP, SMAD2, SMC3, SMC6, SMIM13, SMIM30, SMIM8, SMURF1, SMYD4, SNAPC5, SNRPB, SNRPF, SNTB1, SNX13, SNX18, SNX3, SNX31, SNX9, SOAT1, SOCS2, SOD1, SOD2, SON, SOWAHB, SOX4, SPAG1, SPART, SPIN1, SPIN4, SPIRE2, SPOPL, SPRY2, SPRYD7, SPX, SREK1IP1, SRGAP1, SRP14, SRP19, SRPK2, SRSF10, SRSF12, SRSF5, SS18L1, SSH2, ST6GAL1, ST8SIA4, STAG1, STAG2, STARD13, STARD4, STEAP1B, STIM2, STK17B, STK26, STK38L, STK39, STN1, STOX1, STRAP, STRBP, STRIP2, STT3A, STT3B, STX11, STX16, STX5, STXBP4, STYK1, SUB1, SUCO, SULT1E1, SUMO2, SUN1, SUOX, SUPT20H, SUZ12, SVIL, TAB2, TACO1, TAF13, TAF2, TANGO6, TAOK2, TARDBP, TASP1, TBC1D12, TBC1D15, TBC1D23, TBC1D30, TBCEL, TC2N, TCEA1, TCERG1, TCF20, TCF24, TCF7, TCIM, TCP11L2, TDG, TDRD6, TEAD2, TENM1, TERF1, TES, TESK2, TFDP1, TGDS, TGFA, TGFB2, THAP1, THAP12, THAP3, THAP5, THAP6, THAP9, THOC1, THRB, TIAL1, TIGAR, TIMCC, TJP1, TLCD5, TM2D2, TM7SF3, TM9SF3, TMEM161B, TMEM170A, TMEM182, TMEM192, TMEM263, TMEM267, TMEM41B, TMEM45B, TMEM47, TMEM68, TMEM87A, TMF1, TMOD1, TMPO, TMX4, TNFAIP8, TNFRSF10D, TNFRSF11B, TNFRSF19, TNFRSF21, TNFSF9, TNKS, TNRC6A, TNRC6C, TOGARAM1, TOM1L1, TOMM40, TOP2A, TOX2, TP53INP1, TPGS2, TPMT, TPRG1, TRAF5, TRAK2, TRAPPC8, TRERF1, TRIM23, TRIM32, TRIM37, TRIO, TRIQK, TRMT10B, TRMT11, TRMT1L, TRPA1, TRPC1, TRPM7, TSEN15, TSEN34, TSLIG1, TSLIG3A, TSPAN13, TSPAN6, TSPO, TSPYL4, TTC17, TTC5, TTI1, TTLL7, TUB, TUBE1, TULP4, TVP23B, TVP23C, TWSG1, TXNDC16, TYW5, UBA5, UBA6, UBALD2, UBAP2L, UBB, UBE2E2, UBE2J1, UBL3, UBLCP1, UBQLN2, UBR5, UCP3, UGDH, UGGT2, UIMC1, UNC79, USP15, USP16, USP24, USP28, USP32, USP36, USP4, USP40, USP53, USP7, USP8, UTP15, UTRN, VAMP4, VAPA, VASN, VAV1, VCAN, VCL, VIPAS39, VIRMA, VMA21, VN1R1, VPS50, VPS54, VPS8, WARS2, WASHC4, WASL, WDFY1, WDR19, WDR26, WDR33, WDR43, WHAMM, WIPF1, WNT11, WSB2, WT1, WWC2, WWC3, XIAP, XYLB, YES1, YRDC, YWHAE, YWHAH, YWHAQ, ZBED6, ZBTB1, ZBTB11, ZBTB35, ZBTB41, ZBTB42, ZBTB44, ZBTB8A, ZC2HC1A, ZC3H14, ZC3HAV1L, ZCCHC8, ZCCHC9, ZFC3H1, ZFP36L2, ZFP90, ZFYVE16, ZHX2, ZIC2, ZKSCAN2, ZMAT1, ZMYM1, ZMYM5, ZMYM6, ZMYND11, ZNF12, ZNF133, ZNF140, ZNF181, ZNF184, ZNF202, ZNF207, ZNF22, ZNF222, ZNF24, ZNF248, ZNF25, ZNF251, ZNF267, ZNF292, ZNF300, ZNF302, ZNF329, ZNF354B, ZNF395, ZNF407, ZNF419, ZNF44, ZNF449, ZNF451, ZNF491, ZNF512, ZNF518B, ZNF519, ZNF558, ZNF567, ZNF568, ZNF569, ZNF583, ZNF605, ZNF606, ZNF608, ZNF614, ZNF624, ZNF639, ZNF644, ZNF667, ZNF680, ZNF682, ZNF699, ZNF706, ZNF711, ZNF726, ZNF730, ZNF770, ZNF776, ZNF777, ZNF791, ZNF800, ZNF829, ZNF84, ZNF850, ZNF852, ZNF891, ZNF92, ZNRF2, ZRANB1, ZRANB3, ZSCAN29, ZSCAN30, ZSCAN9, ZSWIM6, ZSWIM8, ZXDB, ZXDC, ZYG11B
